Paper: PMC4267808
Source: Rummagene, which extracts columns of genes from supplementary tables. Genes are given as human symbols even where the study used another organism, and not in the table's order.

Column: pone.0113659.s001.docx-0-Symbol
Caption: **S1 File**  Supporting tables. Table S1. Differentially expressed genes of PBMCs in RA patients compared with normal control. Table S2. Differentially expressed genes of PBMCs in CAD patients compared with normal control. Table S3. The shared 79 differentially expressed genes in both RA and CAD patients compared with normal control.(DOCX)  Click here for additional data file
Genes (201): ABTB2, ACAA1, ADA, ADM, AEBP1, AHSP, ALPL, ANKRD22, ANO5, ANXA3, AREG, ARG1, ASPM, ASPRV1, BAMBI, BATF2, BAX, BEX2, BIRC5, BMX, BPI, BTNL3, BTNL8, BUB1B, C1QA, C1QB, C1QC, C2, C4BPA, C7orf25, CA1, CA4, CACNG6, CATSPERT, CAVIN3, CCL2, CCN2, CCNA2, CCNB1, CCNB2, CCR9, CD177, CDC45, CDC6, CDKN3, CDRT15L2, CDT1, CEP55, CES1, CHI3L1, CMPK2, CMTM2, CNTNAP3, CNTNAP3B, CPNE9, CRACR2A, CXCL1, CXCR1, CXCR2, CYP1A2, CYP4F3, CYSTM1, DAAM1, DDX19A, DEFA3, DEFA4, DHRS9, DIRAS1, DLGAP5, DSCAML1, EGR1, EGR2, ESPL1, ETV7, FAM177B, FAXDC2, FCER1G, FCGR1A, FCGR3B, FFAR2, FHDC1, FN1, FOLR3, GINS2, GSTA1, HARBI1, HBD, HBG1, HBZ, HGD, HLA-DQA2, HLA-DRB4, HMMR, HSD17B3, HSPA6, IFI27, IFI44, IFI44L, IFIT1, IFIT3, IFITM3, IGFL2, IL1R2, INSL3, ISG15, ITGB4, KCNJ15, KCNJ2, KCNMA1, KIF11, KIF4A, KIR2DL4, KIR2DS5, KREMEN1, KRT1, KRT23, LETM2, LIN7A, LRG1, LRRC4, LTF, MACROD2, MCM10, MET, MGAM, MKI67, MME, MMP25, MMP8, MMP9, MND1, MPO, MT2A, MTARC1, MX1, MYL4, NDUFAF6, NOP16, NRARP, OIP5, OTOF, PBK, PCLAF, PGLYRP1, PHOSPHO1, PI4KA, PLIN4, PLK1, PPIL6, PRDM16, PRUNE2, PSMD4, RBP1, RNASE1, RNF17, RNF182, RPGRIP1, RPH3A, RPL37A, RSAD2, S100A9, S100P, SAXO2, SDC3, SELENBP1, SERINC2, SIGLEC1, SIGLEC14, SIGLEC5, SKA1, SLC26A8, SLPI, SNAI1, SNCB, SNX7, SOCS3, SPESP1, STOX1, TBX15, TBXT, TECPR1, TEKTIP1, TEPSIN, THEM5, TIMD4, TMT1B, TNFAIP6, TNFRSF10C, TNFSF11, TNNC2, TOP2A, TPX2, TYMS, UBB, UHRF1, UNC13B, USP18, WNT16, YEATS2, ZKSCAN4, ZNF202

Column: pone.0113659.s001.docx-1-Symbol
Genes (131): AARD, ADA, ADAMTS1, ADGRG3, AHSP, ALPL, ANXA3, APOBEC3B, ARFGAP1, ARG1, ASPRV1, BAX, BEX2, BMX, BPI, BTNL3, BTNL8, C1QB, C4BPA, C7orf25, CA4, CA6, CAMP, CCDC121, CCL2, CCL3, CCL3L1, CCN2, CCNB2, CD177, CEACAM1, CEACAM6, CEACAM8, CEBPE, CHI3L1, CMTM2, CNTNAP3, CNTNAP3B, COL17A1, COL5A3, CRISP3, CTSG, CXCL1, CXCR1, CXCR2, CYP4F12, CYP4F3, DAZL, DEFA3, DEFA4, DOCK1, EGR1, EGR2, ELANE, FAM177B, FAXDC2, FCER1G, FCGR3A, FCGR3B, FSIP1, GPC1, GPR162, H2BC12, H4C13, HBD, HES2, HLA-DOB, HLA-DQA2, HLA-DRB4, HRH4, HSPA6, ID3, IL1R2, IMP4, KAZN, KCNJ15, KCNJ2, KIR2DS5, KRT18, KRT23, KRT73, LARGE1, LRG1, LTF, LUM, MCOLN3, MGAM, MME, MMP8, MMP9, MPO, MT2A, NDUFAF6, NECAB2, NETO1, NOP16, NR4A2, OLFM4, OLR1, OTOF, PARS2, PGLYRP1, PHLDA3, PHOSPHO1, PI15, PI4KA, PLIN4, PTGES, RBP1, RETN, RGL3, RIMBP2, RNASE3, RNF182, RPL37A, SLC22A16, SLC26A8, SLPI, SNAI1, SOBP, TAF7L, TCL1A, TCN1, TEPSIN, TNFRSF10C, TNFSF14, UHRF1, ZBED8, ZKSCAN4, ZNF160, ZNF230

Column: pone.0113659.s001.docx-2-Gene_Name
Genes (68): ADA, AHSP, ALPL, ANXA3, ARG1, ASPRV1, BAX, BEX2, BMX, BPI, BTNL3, BTNL8, C1QB, C4BPA, C7orf25, CA4, CCL2, CCN2, CD177, CHI3L1, CMTM2, CNTNAP3, CNTNAP3B, CXCL1, CXCR1, CXCR2, CYP4F3, DEFA3, DEFA4, EGR1, EGR2, FAM177B, FAXDC2, FCER1G, FCGR3B, HBD, HLA-DQA2, HLA-DRB4, HSPA6, KCNJ15, KCNJ2, KIR2DS5, KRT23, LRG1, LTF, MGAM, MME, MMP8, MMP9, MPO, MT2A, NDUFAF6, NOP16, OTOF, PGLYRP1, PHOSPHO1, PI4KA, PLIN4, RBP1, RNF182, RPL37A, SLC26A8, SLPI, SNAI1, TEPSIN, TNFRSF10C, UHRF1, ZKSCAN4
